Paper: PMC12287453 (part 1 of 3)
Source: Rummagene, which extracts columns of genes from supplementary tables. Genes are given as human symbols even where the study used another organism, and not in the table's order.

Column: 42003_2025_8407_MOESM3_ESM.xlsx-SData_1-Unnamed_1
Genes (497): ABCE1 ABHD14B ACTB ACTG1 ADAM15 ADAM28 ADGRG6 ADISSP AFF3 AHCY AKR1A1 AKR1B1 AKR7A2 ALDH2 ALDOA ALKBH7 ANKRD65 ANXA2 AP1S2 AP2M1 AP2S1 APEX1 APH1A APOC1 APRT AREG ARF5 ARL4C ARL6IP4 ARPC1B ARPC3 ATIC ATP1B1 ATP6V1F ATRAID ATXN10 AXL BANF1 BCL7A BEX4 BLVRB BRK1 BTF3 BZW2 C19orf53 C1QA C1QB C1QBP C1QC C1orf162 C1orf54 CACNA2D3 CADM1 CALM2 CALR CAMK2D CANX CCNB1IP1 CCND1 CCNI CCSER1 CCT2 CCT3 CCT6A CCT7 CCT8 CD1B CD1C CD1D CD1E CD33 CD4 CD52 CD74 CDK4 CDKN1A CFL1 CFP CHCHD10 CHCHD2 CHLSN CIITA CLEC10A CLEC9A CLIC1 CLIC2 CLNS1A CLTA CMTM3 CNIH1 COA4 COMMD6 COMT COPE COX4I1 COX5A COX5B COX6C COX7A2 COX7A2L COX7B COX7C COX8A COXFA4 CPVL CREBL2 CRIP3 CRTAP CRYL1 CST3 CSTA CTSH CXCR4 CYBA CYC1 CYCS CYP2E1 CYP2S1 DBI DDIT4 DDOST DEPTOR DHRS4 DNASE1L3 DNPH1 DOK2 DPP7 DUSP2 DUSP23 DYNLL1 ECHS1 EDF1 EEF1A1 EEF1B2 EEF1D EEF1G EEF2 EGLN3 EID1 EIF1 EIF2A EIF2S3 EIF3D EIF3E EIF3F EIF3G EIF3H EIF3I EIF3K EIF3L EIF3M EIF4A1 EIF4B EIF4EBP1 EIF5A ENHO ENO1 ENPP1 EPB41L2 ERGIC3 ERP29 ESD ETHE1 EXOSC5 FABP5 FAM162A FAU FBL FBLN2 FBP1 FBXO27 FCER1A FCGR2B FCGRT FIS1 FKBP1A FLT3 FOLR2 FPR3 FSCN1 FUNDC2 FUOM FXYD5 GABARAP GADD45GIP1 GAPDH GCSAM GDI2 GFRA2 GGCT GHITM GPR183 GPX1 GPX4 GRHPR GSN GSTK1 GSTP1 GTF3A HADHA HDAC9 HIGD2A HINT1 HINT2 HLA-DMA HLA-DMB HLA-DOA HLA-DOB HLA-DPA1 HLA-DPB1 HLA-DQA1 HLA-DQA2 HLA-DQB1 HLA-DQB2 HLA-DRA HLA-DRB1 HLA-DRB5 HMGA1 HMGN1 HMGN2 HMGN3 HNRNPA0 HNRNPA1 HSD17B10 HSP90AB1 HSP90B1 HSPA8 HSPD1 HSPE1 ID3 IDH3G IDO1 IGBP1 IGFBP7 IL13RA1 IL18 ILF2 IMPDH2 IRF8 ISOC2 ITGB7 ITPA JUNB KCNK6 KDELR2 KIT KRT10 LAMP3 LAMTOR1 LAMTOR2 LDHA LDHB LGALS2 LGALS3 LGMN LIPA LMNA LSM4 LSM5 LSM7 LSP1 LY86 LYRM4 LYZ MAF1 MAP4K1 MARCKSL1 MDH2 MFNG MGST2 MIF MIF4GD MRC1 MRPL11 MRPL15 MRPL24 MRPL3 MRPL34 MRPL4 MRPS15 MRPS33 MS4A6A MTCH2 MYDGF MZT2B NAA20 NACA NAPSA NAV1 NDRG2 NDUFA12 NDUFAB1 NDUFB10 NDUFB11 NDUFB2 NDUFB4 NDUFB5 NDUFB8 NDUFS4 NDUFS5 NDUFS6 NDUFS7 NDUFS8 NDUFV1 NENF NET1 NHP2 NME1 NME2 NME4 NOPCHAP1 NPC2 NPM1 NPM3 NR4A3 NSA2 NUTF2 OLA1 OLFM1 OST4 OSTC OXA1L P2RY14 P2RY6 PA2G4 PABPC1 PABPC4 PARK7 PARVB PCBD1 PCBP2 PDIA6 PEA15 PEBP1 PFDN5 PFN1 PGLS PHB1 PHB2 PHPT1 PID1 PKIB PLD3 PLD4 POLD2 POLR1D POLR2E POLR2L PON2 PPA1 PPIA PPIB PPIF PPM1J PPP1CA PPP1R14B PRCP PRDX2 PRDX3 PRELID1 PRMT1 PRPF19 PSMB1 PSMB6 PSMC5 PSMD8 PSME1 PSME2 PSMG2 PTMA PTMS PTRHD1 PYURF RAB13 RAB34 RAB4A RAB7B RAC1 RAN RANBP1 RASA4 RBM3 RGS1 RGS10 RNASE6 RNF130 RNH1 RSL1D1 RSL24D1 RTN1 S100A10 SCP2 SDF2L1 SEC11A SEC13 SERBP1 SERP1 SERPINF1 SERPINF2 SET SF3B5 SH3BGRL3 SH3BP4 SHMT2 SIGLEC6 SLAMF8 SLC25A3 SLC25A39 SLC25A5 SLC25A6 SLC41A2 SLC4A3 SLC9A7 SLIRP SMDT1 SNRPB SNRPD1 SNRPD2 SNRPE SNRPF SNU13 SNX3 SORBS3 SPCS1 SPINT2 SRM SRP14 SRP72 SRSF2 SRSF3 SSBP1 SSR2 SSR3 SSR4 ST13 STOML2 SUB1 SUMO2 SYNGR1 TACSTD2 TAGLN2 TCEAL4 TGFBI TIFAB TIMM10 TIMM13 TMA7 TMED10 TMED2 TMED3 TMEM109 TMEM147 TMEM14B TMEM14C TMEM230 TMEM256 TMEM258 TMSB10 TMSB4X TOMM20 TOMM22 TOMM40 TOMM5 TOMM7 TOP1MT TPI1 TPT1 TRAPPC6A TSPAN33 TSPAN4 TUBA1B TUFM TXN2 UBA52 UBB UCP2 UFC1 UPK3A UQCRB UQCRC2 UQCRFS1 UQCRH UQCRQ UXT VAMP8 VDAC1 VDAC2 VSIG4 WDR18 XCR1 YBX1 YBX3 YIF1B ZFP36L2 ZNF385A ZNF428 ZYX

Column: 42003_2025_8407_MOESM3_ESM.xlsx-SData_1-Unnamed_2
Genes (459): ABCB1 ABCD2 ABLIM1 ACAP1 ACSL6 ADGRG1 ADGRG5 ADTRP AFF3 AKR1C3 ANK3 ANKRD36 ANKRD36B ANKRD36C ANP32E APBA2 APBB1 AQP3 ARID5B ARL4C ARPC5L ASPM ATM ATP2A3 ATP8A1 ATP8B2 AUTS2 B3GAT1 BACH2 BANK1 BCAS4 BCL11B BCL2 BEX2 BIN1 BIRC5 BLK BLNK BTG1 BTLA BTN3A2 BUB3 C12orf57 C12orf75 C1orf21 CALM1 CAMK4 CARD11 CBLB CBX5 CCDC102A CCL28 CCL4 CCL5 CCNB2 CCND2 CCR7 CD160 CD19 CD2 CD22 CD226 CD24 CD247 CD27 CD28 CD320 CD38 CD3D CD3E CD3G CD40LG CD47 CD5 CD6 CD69 CD7 CD70 CD79A CD79B CD8A CD8B CD96 CDC20 CDC25B CDC42SE2 CDC45 CDCA5 CDCA7 CDK1 CDKN3 CDT1 CENPF CENPK CENPM CEP78 CHPF CHST12 CLEC2D CLIC3 CLSPN CMC1 CNOT6L COBLL1 COL6A2 CST7 CTLA4 CTSW CXCR3 CXCR4 CYFIP2 DDX24 DDX6 DENND2D DERL3 DGKA DLG3 DLGAP5 DNAJC9 DOCK9 DPP4 DTHD1 DTL DTX3 DYNC2I2 EEF1B2 EEIG1 ENO2 EOMES EPB41 EPHA4 EPHX2 ETS1 EVL F2R FAM111B FAM169A FASLG FBXO32 FBXO5 FCMR FCRL1 FCRL2 FCRL3 FCRL5 FCRL6 FCRLA FGFBP2 FKBP11 FLT3LG FOXM1 FOXP1 GATA3 GCC2 GFI1 GINS2 GLCCI1 GNLY GOLGA8A GOLGA8B GPR171 GRAP2 GYPC GZMA GZMB GZMH GZMK GZMM HBA1 HBA2 HBB HBD HELLS HIP1R HMGB1 HMGN1 HOPX HSP90AB1 HSP90B1 HSPA8 ICOS IFITM1 IFNG IGLL5 IKZF2 IKZF3 IL2RA IL2RB IL2RG IL32 IL7R INPP4B ISG20 ITGA6 ITGB7 ITK ITM2A ITM2C JAKMIP1 JAKMIP2 JCHAIN KCNA3 KIF21A KIF2A KIF2C KIR2DL1 KIR2DL3 KIR3DL1 KLF12 KLRB1 KLRC1 KLRC2 KLRD1 KLRF1 KLRG1 LAG3 LAIR2 LAT LAX1 LBH LCK LDHB LDLRAP1 LEF1 LGR6 LIG1 LIME1 LLGL2 LMAN1 LRBA LTB LY9 MACF1 MAD2L1 MAL MAP4K1 MAP9 MAST4 MATK MCM2 MCM3 MCM4 MCM6 MCM7 MGAT4A MKI67 MLLT3 MLLT6 MS4A1 MYBL1 MYBL2 MYO6 MYOM2 MZB1 MZT2A NAP1L4 NCALD NCAM1 NCOR2 NCR1 NCR3 NDC80 NELL2 NFATC2 NHERF1 NKG7 NLRC3 NMT2 NMUR1 NOP58 NOSIP NPM1 NUCB2 NUCKS1 OCIAD2 ODF2L OFD1 OPTN ORMDL3 OXCT1 OXNAD1 P2RX5 P2RY10 P2RY8 PARP1 PARP15 PASK PAX5 PBXIP1 PCDH9 PCED1B PCNA PCSK7 PDE3B PDE4D PDZD4 PEBP1 PERP PHGDH PIK3IP1 PIM2 PKMYT1 PLCG1 PLEKHA1 PLEKHB1 PLEKHF1 POU2AF1 PPM1K PPP1R16B PPP2R2B PPP2R5C PPP3CC PRDM1 PRF1 PRKACB PRKCH PRKCQ PRSS23 PSIP1 PTCH1 PTGDR PTGDS PTPN4 PTPN7 PTPRCAP PTTG1 PYHIN1 RAB30 RALGPS2 RASGRP1 RBL2 RCAN3 RCN2 RGS16 RGS9 RHOH RIC3 RNF125 RNF157 RORA RRAS2 RRM2 RTKN2 RUNX3 S1PR1 S1PR5 SAMD3 SATB1 SBK1 SCML4 SEC11C SEL1L3 SFXN1 SH2D1A SH2D1B SH2D2A SH2D3A SIDT1 SIRPG SIT1 SKAP1 SLA2 SLAMF1 SLAMF6 SLAMF7 SLC25A4 SLC38A1 SLC38A5 SLFN12L SLFN13 SLFN5 SMC2 SOCS2 SP140 SPIB SPOCK2 SPON2 SPTAN1 SPTBN1 ST6GAL1 STAMBPL1 STAT4 STK17A STMN1 STMN3 SVIP SYNE1 SYNE2 SYNRG SYTL2 SYTL3 TBC1D10C TBX21 TC2N TCF19 TCF7 TCL1A TESPA1 TFDP2 TGFBR3 THEM4 THEMIS TIGIT TK1 TMC8 TMEM14A TMEM156 TMEM204 TMEM263 TMIGD2 TNFRSF13C TNFRSF17 TNFRSF18 TNFRSF25 TNFRSF4 TNIK TNRC6C TOP2A TOX TPD52 TPX2 TRABD2A TRAF5 TRAT1 TRIB2 TROAP TSEN54 TSHZ2 TSPAN13 TSPAN5 TSPYL2 TSTD1 TTC16 TTC22 TTC38 TTN TXK TXNDC5 TXNIP TYMS UBASH3A UBE2C UHRF1 VPREB3 VPS13A WDR76 XCL1 XCL2 ZAP70 ZBTB20 ZBTB38 ZEB1 ZNF121 ZNF302 ZNF507 ZNF683 ZNF827 ZNF831 ZWINT

Column: 42003_2025_8407_MOESM3_ESM.xlsx-SData_1-Unnamed_3
Genes (499): ABCC3 ABI3 ABRACL ACAA1 ACP2 ACTB ACTR3 ACY3 ADA ADD2 ADGRE1 ADGRE2 ADGRE3 ADGRE5 ADISSP ADK AGA AIF1 ALDH16A1 AMPD2 ANXA4 ANXA5 AP2A1 APH1B APOBEC3C APOBEC3G ARAP2 ARHGAP1 ARHGDIB ARL6IP5 ARPC2 ARPC3 ARPC5 ARRB1 ASAH1 ASB2 ATG3 ATP1A1 ATP1B3 B2M BATF3 BCAT1 BCL2A1 BID BIN2 BIRC3 BTK C19orf38 C1QA C1QB C1QC C3 C3AR1 C5AR1 C9orf78 CABP4 CALHM2 CALM1 CALM2 CALML4 CAMK1 CAMK1D CAP1 CAPZB CASP1 CASP5 CCDC12 CCDC88C CCM2 CCNI CCT5 CD300A CD300C CD300LF CD37 CD47 CD48 CD52 CD68 CD79B CD86 CDC42 CDC42EP4 CDH23 CDIP1 CDK2AP1 CDKN1C CEACAM3 CEBPB CEP15 CFD CFL1 CHCHD10 CHST2 CHST7 CIRBP CKB CKS1B CLCF1 CLEC2B CLEC4F CMTM6 CNIH4 CNPPD1 CORO1A CORO1B COTL1 COXFA4 CPPED1 CSF1R CSK CST3 CSTB CTSC CTSL CTSS CUX1 CX3CR1 CXCL16 CYFIP2 CYP2U1 CYP4F22 CYTIP DDX5 DEDD2 DOK2 DPEP2 DRAP1 DSTN DUSP5 EAF2 EEF1A1 EIF1 EIF4A2 EML4 EMP3 EPB41L3 EPS8 ERGIC1 EVL EZR FAM110A FAM162A FAM32A FAM89B FBP1 FCER1G FCGR3A FCGR3B FGD2 FGFRL1 FGR FIBCD1 FKBP1A FLNA FMNL2 FTH1 FTL GBP2 GBP4 GCH1 GDI2 GNB2 GNG2 GNGT2 GPBAR1 GPI GPR137B GPR153 GPR20 GRK6 HAGH HCK HCLS1 HEG1 HES4 HIGD2A HLA-C HLA-DPA1 HLA-DPB1 HLA-DRB5 HLA-E HMGN2 HMOX1 HNRNPDL HSBP1 HSP90AB1 HSPA8 HSPH1 HYCC1 ICAM2 ICAM4 IDH2 IER5 IFI30 IFITM2 IFITM3 IGFBP6 IKZF1 IL21R IL3RA INSIG1 IRAG2 ITGA4 ITGAL ITGAX ITGB1 ITLN1 ITM2B IVD JUNB KCNMA1 KDM1B KLF2 KLF3 KNDC1 L1TD1 L3MBTL3 LCP2 LFNG LILRA1 LILRA2 LILRA5 LILRB1 LILRB2 LIMD1 LIMD2 LNPEP LPL LRRC25 LRRFIP1 LSP1 LST1 LTB LY6E LYN LYNX1 LYPD2 LYST M6PR MAGED2 MAPKAPK3 MARCKSL1 MBD2 MGLL MIS18BP1 MLC1 MPC1 MRAS MRPS35 MS4A4A MS4A7 MSN MSR1 MTPN MTSS1 MXD3 MYD88 MYL12B MYL6 MYO1G MYOF NAAA NACA NAP1L1 NECAP2 NEDD9 NEURL1 NFATC1 NFKBIZ NHERF1 NPC2 NR4A1 NSMF OAS1 OAZ1 OAZ2 OSTF1 P2RX1 PABPC1 PABPC4 PAG1 PAPSS2 PARP1 PCGF5 PDCD5 PDCL3 PDE8B PDLIM5 PECAM1 PFKL PFN1 PGK1 PGLYRP2 PHF19 PHTF2 PIK3AP1 PIK3CG PILRA PKN1 PLAGL2 PLD4 PLXNB2 PMVK POLD4 POU2F2 PPARGC1B PPDPF PPM1F PPM1L PPM1N PPP1CA PPP1R17 PRADC1 PRDX4 PRELID1 PRR5 PRR5L PSAP PSMB8 PSMB9 PSMC4 PSME1 PSME2 PTGDR2 PTGER4 PTGES PTGES3 PTMA PTP4A2 PTP4A3 PTPN1 PTPN13 PTPN18 PTPN6 PTPRC QPRT RAB10 RAB37 RAB8A RABGAP1L RAC2 RALB RAP1B RAP1GAP2 RARA RASAL3 RASGRP2 RASSF5 RBBP7 RBBP8 RELT RET RFTN1 RGS12 RGS19 RHOA RHOB RHOC RHOF RHOG RNASET2 RNF122 RNF13 RNF144B RNF149 RNF207 RNH1 RRAS RUNX3 RYBP S100A11 S100A4 S1PR4 SARAF SAT1 SAXO6 SCGB3A1 SCIMP SCRN1 SEC14L1 SECTM1 SELPLG SERPINA1 SETBP1 SEZ6L SFMBT2 SFTPD SGPP1 SH2B3 SH2D1B SH2D3C SH3BGRL SH3BP1 SH3BP2 SIDT2 SIGLEC10 SLAMF7 SLC25A3 SLC25A5 SLC25A6 SLC29A1 SLC2A6 SLC44A2 SLC5A10 SLC7A7 SMPDL3A SNAPC3 SNED1 SNN SNX18 SNX5 SNX9 SOD1 SPATA6 SPI1 SPN SPRED1 SRI SRSF5 SSNA1 ST3GAL5 STK10 STXBP2 SVIL SWAP70 SYNGR2 SYT17 SYTL1 TADA3 TAGLN TBC1D10A TBC1D10C TBC1D8 TBCB TBCD TBXAS1 TCF7L2 TCIRG1 TES TESC TIAM2 TIMP1 TJP2 TMBIM4 TMC6 TMEM134 TMEM63C TMEM9B TMPO TMSB4X TMTC1 TNF TNFRSF14 TNFRSF1B TNFRSF8 TPI1 TPM3 TPPP3 TSC22D3 TSPAN14 TSTD1 TTC9 TUBA1A TUBA1B TUBB TXNIP UBASH3B UBB UBC UBXN1 UCP2 UHMK1 ULK2 UNC119 UQCRB UTRN VAMP5 VASP VAV1 VMA22 VMO1 VPS29 VPS35 VPS53 WASF2 WDR1 WDR11 WSB1 YBX1 YPEL2 YWHAZ ZBTB7A ZC2HC1A ZFAND5 ZNF217 ZNF296 ZNF703 ZNF706

Column: 42003_2025_8407_MOESM3_ESM.xlsx-SData_1-Unnamed_4
Genes (498): ABI3 ACP2 ACSL1 ACTR3 ADAP2 ADAR ADM AGRN AIF1 AIM2 AKR1A1 ANKRD22 ANXA2 ANXA4 ANXA5 APOBEC3A APOBEC3B APOBEC3G APOBEC3H APOL1 APOL2 APOL3 APOL4 APOL6 ARF6 ARLN ARPC5 ATF5 ATG3 ATOX1 ATP10A ATP1B1 ATP6V0E1 ATP6V1G1 AXL B2M BACH1 BATF2 BAX BAZ1A BCL2A1 BLVRA BLVRB BST2 C1GALT1 C1QA C1QB C1QC C1orf162 C2 C3AR1 CALM1 CALM3 CALR CAMK2D CARD16 CASP1 CASP4 CASP5 CASP7 CBR1 CCL2 CCL8 CCR1 CCR5 CD14 CD163 CD274 CD2AP CD300A CD300E CD38 CD40 CD47 CD53 CD63 CD68 CD72 CD74 CD80 CDKN1A CFD CFH CFL1 CHMP5 CIMAP1B CLEC2B CLIC1 CLIC2 CLU CMKLR1 CMPK2 CMTR1 CNBP CNDP2 CNIH4 CNP COA6 COX5B CREG1 CST3 CTSA CTSB CTSC CTSL CUL1 CXCL10 CXCL11 CYB5A CYBA CYBB CYCS DAB2 DDAH2 DDB2 DDX60 DDX60L DECR1 DEFB1 DHX58 DNAJA1 DNASE2 DOK2 DRAM1 DRAP1 DTX3L DUSP6 DYNLT1 EBI3 EIF2AK2 EMP1 EMP3 ENPP2 EPB41L3 EPHB2 EPSTI1 ERP44 ETV7 EXOC3L1 FAM20A FBXO6 FCER1G FCGR1A FCGR2A FCGR3A FCGR3B FCN1 FFAR2 FGD2 FGL2 FKBP5 FMNL2 FOLR2 FPR1 FPR2 FPR3 FTH1 FTL GBP1 GBP2 GBP3 GBP4 GBP5 GCH1 GCNT1 GIMAP4 GIMAP5 GIMAP6 GIMAP7 GIMAP8 GLRX GLUL GMPR GNB4 GNG5 GNGT2 GNS GPBAR1 GPR65 GRB2 GRN GSDMD GSTO1 HAPLN3 HAVCR2 HCST HEG1 HELZ2 HERC5 HERC6 HES4 HESX1 HLA-A HLA-B HLA-C HLA-DMA HLA-DPA1 HLA-DPB1 HLA-DRA HLA-DRB1 HLA-DRB5 HLA-E HLA-F HMOX1 HPSE HSBP1 HSH2D HSP90AA1 HSP90AB1 HSPA1A HSPA5 HSPA6 HSPA8 HSPB1 HSPE1 ICAM2 IDH1 IDO1 IFI16 IFI27 IFI27L2 IFI30 IFI35 IFI44 IFI44L IFI6 IFIH1 IFIT1 IFIT2 IFIT3 IFIT5 IFITM1 IFITM2 IFITM3 IFNGR2 IGSF6 IL15RA IL1RN IL27 IL4I1 IRF1 IRF2 IRF7 ISG15 ISG20 ITGB2 ITGB7 ITM2B JAK2 JUP KCNMA1 KCTD14 KIAA1958 KLHDC7B LAIR1 LAMP2 LAP3 LCP1 LCP2 LDHA LEPROTL1 LGALS3BP LGALS9 LGMN LHFPL2 LILRA1 LILRA5 LILRB1 LILRB2 LILRB4 LIPA LMAN2 LMNB1 LPAR6 LRRC25 LY6E LY96 LYSMD2 LYVE1 MAF MAFB MAP3K7CL MAP3K8 MARCKS MARCO MERTK MNDA MOB1A MOV10 MPEG1 MRC1 MRPS18C MS4A4A MS4A6A MSR1 MT1X MT2A MTHFD2 MX1 MX2 MYD88 MYL12A MYL12B MYOF NAGK NAPA NCF1 NCOA7 NDUFA12 NDUFB3 NEXN NMI NOP10 NPC2 NR1H3 NRIP1 NT5C3A NUB1 NUCB1 OAS1 OAS2 OAS3 OASL OPTN OTOF P2RY12 P2RY6 PARP12 PARP14 PARP9 PATL1 PCBP1 PDIA3 PDIA6 PDK4 PHACTR2 PHF11 PIK3AP1 PILRA PIM1 PIM3 PLAC8 PLEK PLEKHO1 PLSCR1 PML PNPT1 POMP PPA1 PPIB PPM1K PRDX1 PRELID1 PRR13 PSAP PSMA3 PSMA4 PSMA5 PSMA6 PSMB10 PSMB2 PSMB3 PSMB8 PSMB9 PSMC2 PSME1 PSME2 PSTPIP2 RAB10 RAB8A RABGAP1L RASGEF1B RBCK1 RBX1 RGL1 RHOA RHOB RHOG RIGI RIN2 RNASE1 RNASE2 RNASE6 RNASET2 RNF213 RSAD2 RTCB RTP4 RUFY4 S100A11 SAMD4A SAMD9 SAMD9L SAP18 SAT1 SCARB2 SCIMP SCO2 SDC3 SDSL SECTM1 SELL SERF2 SERPINA1 SERPING1 SHISA5 SIGLEC1 SIGLEC14 SLAMF7 SLAMF8 SLC27A3 SLC31A2 SLC39A8 SLC3A2 SLCO2B1 SLFN5 SMCHD1 SMCO4 SNRPG SNX10 SNX2 SNX6 SP100 SP110 SP140 SPATS2L SPI1 SPIC SPTLC2 SQLE SRGN SSB ST3GAL5 ST8SIA4 STAB1 STAC3 STAT1 STAT2 STOM TAP1 TAP2 TAPBP TCN2 TDRD7 TFEC TGM1 TGM2 TIMP1 TLR1 TLR7 TMBIM6 TMEM106A TMEM123 TMEM179B TMEM37 TMEM50A TMEM51 TMEM59 TMSB10 TMT1B TNFSF10 TNFSF13B TOR1B TPM3 TPM4 TPMT TPP1 TRAFD1 TRIM14 TRIM21 TRIM22 TRIM5 TRIM69 TUBA1B TXN TYMP TYROBP UBC UBE2L3 UBE2L6 UCP2 UQCR10 USP18 VAMP5 VAMP8 VPS29 VRK2 VSIG4 WDFY1 WSB1 XAF1 XRN1 ZBP1 ZC3HAV1 ZCCHC2 ZFP36L1 ZNFX1 ZNG1B

Column: 42003_2025_8407_MOESM3_ESM.xlsx-SData_1-Unnamed_5
Genes (475): ABCA1 ACSL1 ADAM17 ADGRE5 ADM ADRB2 AFF4 AHNAK AHR AKIRIN2 ANKRD28 ANXA1 AP1S2 APOBEC3A AQP9 AREG ARF4 ARF6 ARID5A ARL4A ARL4C ARL5B ARRDC3 ATF3 ATP13A3 ATP2B1 AZIN1 B3GNT5 B4GALT1 BACH1 BASP1 BCL10 BCL2A1 BCL3 BCL6 BCL7B BCLAF1 BHLHE40 BIRC3 BLOC1S6 BNIP3L BTBD19 BTG1 BTG2 BTG3 BZW1 C11orf96 C12orf57 C5AR1 CCDC71L CCL2 CCL20 CCL3 CCL4 CCL4L2 CCNH CCNI CCNL1 CCR1 CCRL2 CD109 CD14 CD300E CD44 CD55 CD68 CD69 CD83 CD9 CD99 CDCA4 CDKN1A CEBPB CEBPD CHD1 CHMP1B CITED2 CLEC4E CLEC7A CLK1 COQ10B COXFA4L3 CREM CSF1 CSRNP1 CTNNB1 CWC25 CXCL1 CXCL16 CXCL2 CXCL3 CXCL8 CXCR4 CYB5D1 CYP27A1 CYTIP DDIT3 DDIT4 DDX21 DDX3X DDX3Y DDX5 DMXL2 DNAAF1 DNAJA1 DNAJB1 DNAJB5 DNAJB6 DNTTIP2 DSE DUSP1 DUSP10 DUSP2 DUSP5 DUSP6 EAF1 EGR1 EGR2 EGR3 EHD1 EHD4 EIF1 EIF1B EIF4A3 EIF4E EIF5 ELF1 ELL ELL2 EMD EMP1 EPC1 EREG ERN1 ETF1 ETS2 ETV3 EZR F3 FCAR FCGR2A FEM1C FFAR2 FLT1 FNIP1 FOS FOSB FOSL1 FOSL2 FOXO3 FTH1 G0S2 GABARAPL1 GADD45A GADD45B GADD45G GAS2L3 GCH1 GK GLUL GNA13 GNA15 GPCPD1 GPR132 GPR183 GPR35 GPR84 GZF1 HAVCR2 HBEGF HCAR2 HCAR3 HERPUD1 HES1 HIF1A HLA-DMA HLA-DQB1 HLA-DRA HLA-DRB1 HSPA5 ICAM1 ID1 ID2 IDI1 IDS IER2 IER3 IER5 IFFO2 IFNGR2 IFRD1 IL10RA IL1A IL1B IL1RN IL6 INSIG1 IRAK2 IRF1 IRF2BP2 IRS2 ITGA5 ITGAX ITGB8 ITM2B ITPRIP IVNS1ABP JARID2 JMJD1C JMJD6 JOSD1 JUN JUNB JUND KDM6B KLF10 KLF2 KLF4 KLF5 KLF6 KLHL15 KLHL21 LAMB3 LAPTM5 LCP2 LDLR LEKR1 LGALS3 LITAF LMNA LONRF3 LRRFIP1 LRRFIP2 LYPD3 MAFB MAFF MAP1LC3B MAP2K3 MAP3K8 MAPK1IP1L MAPK6 MAPKAPK2 MARCKS MARCKSL1 MCL1 MEF2D METRNL MID1IP1 MIDN MMP19 MOAP1 MSC MXD1 MYADM MYLIP NAB2 NABP1 NAF1 NAMPT NEDD9 NEU1 NFAT5 NFE2L2 NFIL3 NFKB1 NFKB2 NFKBIA NFKBIB NFKBID NFKBIE NFKBIZ NINJ1 NLRP3 NOCT NR1D2 NR4A1 NR4A2 NR4A3 NRARP NRIP3 NXT1 OASL OLR1 OSER1 OSM OTUD1 OXSR1 PABPC1 PABPC4 PATL2 PCBP1 PCBP2 PDE4B PDE4DIP PELI1 PER1 PFKFB3 PHACTR1 PHLDA1 PHLDA2 PI4K2A PID1 PIGA PIK3R5 PIM1 PIM3 PLA1A PLAU PLAUR PLEK PLEKHG2 PLIN2 PLK2 PLK3 PMAIP1 PNP PNPLA8 PNRC1 POLR1F PPIF PPP1CB PPP1R15A PPP1R15B PPP2CA PRDM1 PRR7 PTAFR PTCH2 PTGER2 PTGER4 PTGS2 PTPN7 PTPRE PTS PTX3 PURB RAB11FIP1 RAB1A RAB20 RAB5A RABGEF1 RALGDS RANBP2 RAP2B RASGEF1B RASSF5 RBKS RBM39 REL RELB RFX2 RGCC RGS1 RGS2 RILPL2 RIPK2 RNF138 RNF19B RNMT RRAD RRP12 RUNX1 S100A10 S1PR3 SAMSN1 SARAF SAT1 SBDS SDCBP SERPINB2 SERPINB9 SERPINE1 SERTAD1 SERTAD2 SESN2 SFPQ SGK1 SH3BP5 SKIL SLC16A6 SLC25A33 SLC2A3 SLC35B2 SLC3A2 SLC43A2 SLC7A5 SLC9A8 SMAD3 SNAI1 SOCS3 SOD2 SPAG9 SPHK1 SPRY2 SQLE SQSTM1 SRGN SRSF5 ST3GAL1 STARD4 STK17B STX11 SYAP1 SYNJ2 TAGAP TAGLN2 TAMALIN TFRC TGIF1 THAP2 THBD THBS1 TICAM1 TIPARP TM2D3 TMED5 TMEM107 TMEM158 TMEM52B TMEM88 TNF TNFAIP2 TNFAIP3 TNFAIP6 TNFRSF12A TNFSF8 TNIP1 TOM1 TP53INP2 TPM4 TPT1 TRAF1 TREM1 TRIB1 TRMT6 TSC22D2 TSC22D3 TSPYL2 TUBA1A TUBA1C TUBB2A TUBB4B TUBB6 UBAC2 UBAP1 UBC UBE2D1 UBE2D3 UBE2J1 UBE2S UPB1 UPP1 USP12 USP36 VAPA VEGFA WDR74 XBP1 YBX3 YPEL5 YWHAZ ZBTB1 ZBTB10 ZBTB21 ZBTB43 ZC3H12A ZEB2 ZFAND5 ZFHX3 ZFP36 ZFP36L1 ZMIZ1 ZNF267 ZNF331 ZNF385A

Column: 42003_2025_8407_MOESM3_ESM.xlsx-SData_1-Unnamed_6
Genes (491): ABHD2 ACAP2 ACIN1 ACSL1 ACTR2 ADAM10 ADAM17 ADAR ADGRE2 AFF1 AFF4 AGFG1 AGO3 AGTPBP1 AHNAK AHR AKAP13 AKAP9 ANKRD11 ANKRD12 ANKRD17 ANKRD44 AOAH AP1G1 AP3B1 APLP2 APOL6 AREG ARFGEF1 ARGLU1 ARHGAP26 ARHGEF40 ARID1A ARID1B ARID4B ASH1L ATAD2B ATF7IP ATM ATP13A3 ATP2B1 ATP6V0A1 ATRX BACH1 BAZ2A BAZ2B BCL6 BCLAF1 BDP1 BEST1 BIRC6 BLOC1S6 BLTP1 BOD1L1 BPTF BRAF BTAF1 CANX CAPRIN1 CASP8 CAST CBL CCDC85C CCDC88A CCNH CCNL1 CCNT2 CD163 CD300E CD36 CD44 CD46 CD93 CDK12 CDK13 CELF1 CELF2 CENPC CEP170 CEP350 CHD1 CHD2 CHD4 CHD8 CIITA CLEC12A CLEC7A CLIP1 CLK1 CLTC CNTRL COPA CPD CPEB4 CREB5 CREBBP CREBRF CSDE1 CSF3R CSGALNACT2 CTSS CYBB CYTH1 DAPK1 DCTN4 DDHD1 DDX17 DDX21 DDX39B DDX3X DDX5 DDX6 DDX60L DENND1A DENND3 DENND4A DENND4C DIAPH1 DIAPH2 DICER1 DMXL2 DNAJB14 DOCK11 DOCK2 DOCK5 DOCK8 DPYD DSE DUSP6 DYNC1H1 DYNC1LI2 EIF3A EIF4B EIF4G1 EIF4G2 EIF5 ELF2 ENTPD1 EP300 EPS15 ERC1 ETV6 EWSR1 FAM133B FAM91A1 FAR1 FCHSD2 FGD4 FGL2 FKBP15 FKBP5 FLT3 FMN1 FNBP1 FNBP4 FOXO3 FOXP1 FRYL FUS GAB2 GAS7 GLG1 GNAQ GOLGA4 GOLGB1 GPATCH2L GPCPD1 HECTD1 HELZ HERC1 HIF1A HIPK2 HIPK3 HNRNPA2B1 HNRNPA3 HNRNPD HNRNPH1 HNRNPU HOOK3 IFNGR1 IL10RA IL13RA1 IL17RA IL1R2 IL6R ILF3 INPP5D IQGAP1 IQSEC1 IRAK3 IRF2BP2 IRS2 ITCH ITGA4 ITGAX ITPR2 ITSN2 IVNS1ABP JAK2 JARID2 JDP2 JMJD1C KANSL1 KAT6A KCTD12 KDM2A KDM5A KDM7A KIDINS220 KIF13B KLF10 KLF13 KLF6 KLF9 KMT2C KMT2E KTN1 LCOR LCP1 LCP2 LENG8 LONP2 LPP LRP1 LRRFIP1 LRRK2 LUC7L3 LYST MACF1 MAML2 MANBA MAP3K1 MAP3K2 MAT2A MBNL1 MCL1 MCTP1 MDM2 MDM4 MED13L MEF2A MEF2C MEGF9 MIS18BP1 MKLN1 MLXIP MON2 MT-ATP6 MT-ATP8 MT-CO1 MT-CO2 MT-CO3 MT-CYB MT-ND1 MT-ND2 MT-ND3 MT-ND4 MT-ND4L MT-ND5 MT-ND6 MYCBP2 MYH9 MYO1F MYO5A MYO9B N4BP2L2 NABP1 NAIP NAMPT NBPF10 NBPF19 NBPF9 NCKAP1L NCOA2 NCOA3 NCOR1 NEMF NFAT5 NIN NIPBL NKTR NLRP1 NLRP3 NOTCH2 NPIPB5 NRIP1 NSD1 NUCLEOLIN NUFIP2 NUMB OGFRL1 OGT OSBPL8 PABPC1 PARP14 PARP4 PAXBP1 PBRM1 PCF11 PCM1 PECAM1 PELI1 PER1 PHF21A PHF3 PHIP PHKB PIAS1 PICALM PIK3R1 PJA2 PKN2 PLCB1 PLEC PLXDC2 PNISR PNN POLK POU2F2 PPP1R12A PPP4R3A PRDM2 PRKAG2 PRKCB PRP4K PRPF38B PRPF40A PRRC2B PRRC2C PTBP2 PTBP3 PTK2B PTPRC PTPRE PUM1 QKI RAB11FIP1 RALGAPA1 RANBP2 RASSF2 RB1 RB1CC1 RBM25 RBM33 RBM39 RBM47 RBM5 RBMS1 RBPJ RC3H1 REL RHOQ RIC1 RICTOR RIF1 RIOK3 RLF RLIM RNF149 RNF213 RNPC3 ROCK1 RREB1 RSRC2 RSRP1 RUFY3 SAMHD1 SAMSN1 SBF2 SCAF11 SCLT1 SEC31A SECISBP2 SENP6 SETD2 SETX SF1 SF3B1 SFPQ SFT2D2 SH3BP2 SIK3 SIPA1L1 SLC11A1 SLC12A6 SLC20A1 SLC2A3 SLC8A1 SLCO3A1 SMARCA2 SMC5 SMCHD1 SMG1 SON SORL1 SP100 SPAG9 SPECC1 SPEN SPG7 SPIDR SPTLC2 SREK1 SRGAP2 SRRM2 SRSF10 SRSF11 SRSF4 SSH2 STAT1 STAT3 STK10 STK17B STK4 STX16 SUGP2 SYK SYNCRIP SYNE3 TACC1 TAOK1 TAOK3 TCERG1 TCF25 TET2 TET3 TFEC TGOLN2 THBS1 THOC2 TIAM1 TLE4 TLR2 TM9SF2 TMT1A TNFAIP2 TNKS2 TOP1 TPR TPT1 TRA2B TRIM38 TRIM44 TRIM56 TRIP12 TRPS1 TTC14 TTC17 TTC3 TTC7A TXNIP UBE3A UBR5 UBXN7 USP15 USP3 USP33 USP34 USP4 USP8 USP9X UTRN VCAN VMP1 VPS13B VPS13C WAC WAPL WDFY2 WDR26 WNK1 XRN1 YBX3 YPEL2 YTHDC1 ZBTB16 ZDHHC20 ZEB2 ZFC3H1 ZFHX3 ZFP36L2 ZFYVE16 ZMYM2 ZNF106 ZNF207 ZNF292 ZNF638 ZNF644 ZRANB2 ZSWIM6 ZZEF1

Column: 42003_2025_8407_MOESM3_ESM.xlsx-SData_1-Unnamed_7
Genes (491): ABCA1 ABHD6 ABLIM3 ACADVL ACSL1 ACSL4 ACTN4 ACVR1B ADAM17 ADAM9 ADAMDEC1 ADAMTS2 ADAP2 ADD3 ADIPOR1 ADORA3 ADRB2 AFF1 AGFG1 AHR AK3 ALCAM ALOX15B ALOX5AP AMPH ANAPC16 ANG ANKRD34B ANPEP AP1B1 APH1B APMAP AREG ARHGAP24 ARL4A ARRDC4 ASCC1 ASPH ATL3 ATP6V0E1 BACH1 BCAT1 BLM BLVRB C11orf96 C1orf162 C3AR1 C5 C5AR1 CALCRL CALM2 CAV1 CBL CBX3 CCDC69 CCDC88A CCNA1 CCNI CCR2 CCZ1B CD163 CD164 CD302 CD53 CD81 CD82 CDKN2B CDV3 CEACAM4 CEBPD CELF2 CEP350 CERS2 CES1 CHIC2 CHPT1 CITED4 CLASP1 CLEC4E CLEC7A CLTC CMAS CNIH4 CNTRL COBLL1 COLGALT1 CPD CPM CREBRF CREG1 CRISPLD2 CSGALNACT1 CSGALNACT2 CTSB CTSD CXCR4 CYB5R1 DAAM2 DAB2 DDIT4 DHCR24 DICER1 DLD DLEU7 DPYD DRAM1 DTX4 DUSP1 E2F3 ECH1 ECHDC3 EDEM3 EDNRB EEF1D EEF2 EIF2A EIF3A EIF3B EIF3M EIF4B EIF5A ELOVL1 ELOVL6 EMP2 EPCAM EPHA4 EPS15 ERGIC1 EVA1C EVI2A EVI2B FAM13A FAM20C FAR2 FBN2 FBXO38 FCGRT FCHO2 FGD4 FKBP5 FLT3 FMN1 FN1 FNDC3A FOXC1 FOXN2 FOXO3 FRAT1 FURIN FUS G6PD GAA GALC GAS7 GCLC GCM1 GCNT1 GDPD1 GGNBP2 GIMAP2 GIMAP7 GLDN GLUL GMFG GNG5 GNS GPAM GPER1 GPR34 GPR65 GPX1 GRB10 GRINA GRN GSN GTF3A GUCY2C HADHA HADHB HCLS1 HECA HEXB HIPK2 HIPK3 HLA-C HLCS HMGA1 HMGB1 HMGB2 HNRNPDL HOPX HOXA10 HOXA9 HP1BP3 HPGD HS3ST3B1 HSBP1L1 HSD17B11 HTR1F HTRA1 IFI16 IFNGR1 IGF2R IL13RA1 IL18 IL18R1 IL18RAP IL1R2 IMPA2 INSR IPO7 IQGAP2 IRAG1 IRAK3 IRF2BPL IRF8 IRS2 ITPKC JADE2 JDP2 JMJD1C KANK1 KAT2B KCNAB2 KCNE1 KCTD12 KDELR1 KIF13B KLF1 KLF10 KLF9 KLHL2 KLHL24 KLHL31 KLHL8 LAIR1 LAPTM4B LAPTM5 LBR LCOR LDHA LDHB LDLRAD3 LEFTY2 LEPROT LHFPL2 LIPA LIPH LPL LRRC2 LTB4R LTBR LYPLA1 MAFB MAFG MAN1A1 MAN2A2 MAOA MAP1LC3B MAP1LC3B2 MAP2K1 MAP3K8 MAPK13 MARVELD1 MBD2 MBD4 MDM2 ME1 MEF2A MEIS1 MFGE8 MFSD1 MGAM MGAT1 MGST1 MLXIP MMD MMP14 MPV17L MRC1 MRPL3 MSR1 MTSS1 MYC MYLIP MYO7A NCAM1 NCOR2 NDUFS5 NETO2 NFIA NFKBIA NISCH NOL7 NONO NPL NPM1 NRIP1 NT5C3B NUDT16 NUP58 OLAH OLFML2B ORMDL1 OXA1L P2RX1 P2RY1 PAG1 PAM PAPSS2 PBX1 PCM1 PDE2A PDGFRA PDK4 PDS5B PECR PELI1 PER1 PEX19 PHC2 PICK1 PIK3IP1 PIK3R5 PKP4 PLBD1 PLCL1 PLD3 PLIN2 PNRC2 POGLUT1 POLR1D POU2F1 PPARG PREX1 PRKCH PRR16 PRRC2B PRRG4 PRRT2 PTBP2 PTEN PTGFR PUDP RAB13 RAB30 RAB5C RAD21 RAP1A RASSF2 REEP4 REL RGL1 RGS2 RHBDF2 RILPL2 RIOK3 RLN3 RNASE1 RNASE2 RNASE4 RNASE6 RNF141 RNF146 ROCK1 RSBN1L RSL1D1 RUNX1 RYR3 S100A9 SAMD1 SAMSN1 SAP30 SAT1 SCAMP2 SCARB2 SCN5A SCPEP1 SDC4 SDHD SEC22C SEMA6A SERBP1 SERINC2 SERP1 SERPINF1 SESN1 SETX SGMS2 SH2D4A SH3BGRL3 SH3PXD2B SHMT1 SIGLEC11 SIRT5 SLC11A1 SLC16A7 SLC1A3 SLC25A37 SLC25A6 SLC35E3 SLC36A1 SLC36A4 SLC38A1 SLC38A2 SLC6A6 SLITRK5 SOCS1 SOX4 SPP1 SPPL2A SPRY1 SPRY2 SPTLC2 SRGAP1 SRP72 SSH2 ST14 ST6GALNAC3 STAB1 STOM STPG2 STS STX12 SULT1B1 SYK SYPL1 TANC1 TBC1D16 TBXAS1 TCF12 TCN1 TCN2 TDRP TET3 TEX2 TFPI THBS1 THRB TIMP4 TKT TLR2 TLR4 TMED8 TMEM106A TMEM144 TMEM170B TMEM236 TMEM39A TMEM45A TMEM70 TMEM91 TMIGD3 TMOD1 TMT1A TPBGL TPST1 TPT1 TRIP12 TRPS1 TSC22D3 TXNIP TYRO3 UBE2G2 UBE2J1 UPP1 UQCRH USP15 UTRN VGF VGLL4 VMP1 VPS4B VSIG4 WDR26 WDR43 WIPF1 WNT11 XRCC5 YES1 YPEL2 YPEL3 YWHAG ZBTB16 ZCCHC2 ZDHHC20 ZEB2 ZFYVE9 ZMYND8 ZNF366 ZNF608
